Paper: PMC10804933 (part 14 of 19)
Source: Rummagene, which extracts columns of genes from supplementary tables. Genes are given as human symbols even where the study used another organism, and not in the table's order.

Column: mmc1.xlsx-Table_S7-Unnamed_66
Genes (1148): ABAT, ABCA8, ABCG2, ABHD17C, ABHD6, ABI3BP, ABTB2, ACACB, ACADL, ACKR3, ACSBG1, ACSBG2, ACSF2, ACSL6, ACSS1, ACSS3, ADAMTS12, ADAMTS16, ADAMTS2, ADAMTS3, ADAMTS6, ADAMTS9, ADCY2, ADCYAP1R1, ADGRB1, ADGRF3, ADGRG2, ADGRG3, ADGRG6, ADH6, ADRA1D, AEBP1, AGA, AGAP1, AGTR1, AGTRAP, AHNAK, AIF1L, AIM2, ALDH1L1, ALDH6A1, ALDH9A1, ALG1, ALKBH2, AMER2, AMIGO2, AMOT, ANGPT1, ANGPTL5, ANKFN1, ANKRA2, ANKRD35, ANKS1B, ANO6, ANOS1, AOX1, APCDD1L, APLF, APOBEC2, APOL2, AQP1, ARAP2, ARHGAP10, ARHGAP18, ARHGAP28, ARHGAP31, ARHGEF10, ARHGEF26, ARID5A, ARMCX4, ARSL, ARVCF, ASAP3, ASB13, ASB18, ASCL2, ASIP, ASPA, ATP10A, ATP10B, ATP1A2, ATP2B4, ATP2C2, ATP5PD, ATP6V1C2, AXDND1, AXL, BAALC, BAG1, BARD1, BBS10, BBS2, BCAP29, BCHE, BCL2, BCL2L11, BCL6, BEND5, BEND7, BIRC7, BMP8B, BMPR1A, BMPR1B, BOC, BRCA1, BRF2, BRINP3, BRME1, BROX, BTBD17, BTBD18, BTN3A2, BTN3A3, C12orf60, C12orf75, C18orf54, C1QL1, C1QTNF3, C1orf226, C1orf54, C1orf94, C3orf22, C5, C5orf63, C6orf120, C6orf58, C7orf33, C8orf48, C8orf58, CA12, CABCOCO1, CABP7, CACNB2, CACNG5, CACNG8, CALCB, CALCR, CAP2, CAPS, CAPS2, CAPZA3, CAST, CASZ1, CBR1, CCDC102A, CCDC102B, CCDC15, CCDC159, CCDC160, CCDC163, CCDC169, CCDC175, CCDC191, CCDC34, CCDC61, CCDC74A, CCDC74B, CCDC80, CCDC81, CCND1, CCS, CD101, CD2AP, CD37, CD38, CD59, CD72, CD96, CD99, CDC14A, CDC45, CDCA7, CDH10, CDH20, CDH4, CDK4, CDK6, CDT1, CELSR1, CEP83, CFAP126, CFAP300, CFAP44, CFAP54, CFAP57, CFAP91, CFAP92, CGAS, CHDH, CHRDL1, CHRM5, CHST3, CKS1B, CLBA1, CLDN10, CLIP2, CLMB, CLSPN, CMTM3, CMTM5, CMTR2, CNBD1, CNGA4, CNN3, CNR1, CNTFR, CNTLN, CNTNAP3B, COBL, COL14A1, COL1A1, COL1A2, COL22A1, COL23A1, COL27A1, COL28A1, COL2A1, COL5A1, COL5A2, COMMD8, COQ7, CPAMD8, CPB2, CPNE2, CPQ, CPT1A, CRB2, CREB3L1, CREB5, CRISPLD1, CROT, CRYGD, CRYGS, CRYZ, CSMD2, CTHRC1, CTNNA1, CTNNA3, CTNND2, CTXND1, CXCR4, CXXC4, CYBRD1, CYGB, CYP1B1, CYP26A1, CYP26B1, CYP26C1, CYP27A1, CYP2D6, CYP39A1, CYP51A1, CYREN, DACH1, DACH2, DAND5, DAPK2, DAZL, DCLRE1A, DCN, DCPS, DDB2, DDIT3, DDR2, DDX60, DENND2B, DEUP1, DGKB, DHCR7, DHRS3, DIO3, DISC1, DKK2, DLEC1, DNAAF11, DNAAF2, DNAAF4, DNAH7, DNAI7, DNAJC28, DOCK1, DOCK5, DOLK, DPH6, DPY19L4, DPYSL3, DRC10, DSN1, DTL, DTNA, DTX3L, DTX4, DUSP16, DYNC2H1, DYNLRB2, E2F5, EDDM13, EDN3, EDNRB, EFCAB12, EFCAB6, EFCC1, EFEMP1, EFHB, EFHC2, EFHD2, EFNA4, EGFR, EIF3E, ELMO1, ELN, EMILIN3, EMP1, EMP2, EMP3, EN2, ENKUR, ENOSF1, ENTPD3, ENTPD7, EPHB4, ERAP1, ERBB2, ERF, ERG28, ERLIN2, ETAA1, ETV1, ETV4, ETV5, EVC, EVC2, EVI2B, F3, FAH, FAM107A, FAM111A, FAM111B, FAM167A, FAM169A, FAM181B, FAM194C, FAM227B, FAM43A, FAM50B, FAM89A, FANCE, FANK1, FAT1, FAT3, FAXDC2, FBN2, FBXL13, FER1L5, FGF10, FGF19, FGF2, FGFBP3, FGFR1, FGFR2, FGFR3, FHIP1A, FHL5, FIBCD1, FIBIN, FIGN, FIRRM, FLACC1, FLNC, FLRT3, FMO4, FNDC7, FOXB1, FPGT, FRAS1, FRAT1, FREM1, FREM2, FRMPD2, FRY, FSD2, FSHR, FSIP2, FST, FXYD2, FYCO1, FZD10, FZD3, FZD6, FZD7, GABRA4, GABRE, GABRG3, GALM, GAN, GAREM2, GAS2L3, GAS7, GASK1A, GATB, GBP2, GBX2, GCNT4, GDF10, GDPD2, GEMIN8, GFAP, GFRAL, GGCT, GHR, GINS1, GINS2, GINS3, GJD2, GK5, GLB1L, GLDC, GLI1, GLI2, GLI3, GLIPR1L1, GLP1R, GLRX2, GLUL, GMPR, GNG12, GOLGA8M, GPC4, GPM6B, GPR108, GPR156, GPRC5B, GPX8, GRAMD1B, GREB1L, GRIA1, GRID2, GRTP1, GSDMD, GSDME, GSN, GSTM2, GSTM4, GSTO2, GULP1, GXYLT2, GYG1, H2AC15, H4C13, HAAO, HASPIN, HECTD2, HEPH, HES4, HES5, HEY2, HFE, HFM1, HGF, HHAT, HHIP, HIF3A, HMGA2, HMGN5, HOGA1, HOMER3, HSD17B1, ID1, ID4, IFI44, IFI44L, IFT22, IFT74, IFT80, IGDCC3, IGF2R, IGFBP2, IGFBP6, IGSF11, IGSF5, IKZF5, IL17D, IL17RB, IL18BP, IL33, IL34, ILDR2, INPPL1, INTU, IQCH, IQCK, IQUB, IRAG1, IRAK3, IRF2BP1, IRF3, IRF7, IRX1, IRX2, IRX3, IRX5, ITGA11, ITGA6, ITGA7, ITGB8, ITPKA, IZUMO4, JAG1, JAGN1, JAM2, JKAMP, JRKL, KAT14, KCNE5, KCNH5, KCNJ14, KCNJ16, KCNJ4, KCNJ5, KCNK10, KCNT2, KDM8, KHNYN, KIAA1217, KIAA2012, KIF25, KIRREL2, KLF15, KLHL21, KLHL32, KLHL4, KLHL41, KNTC1, KRCC1, KREMEN1, KTI12, L3HYPDH, LACC1, LAMA2, LAMA4, LCA5, LCAT, LCMT2, LDB2, LDB3, LEFTY1, LFNG, LGR4, LGR6, LHCGR, LHFPL6, LIFR, LIG1, LIMA1, LIMD1, LIPG, LITAF, LMCD1, LMO3, LPAR4, LPCAT1, LPCAT2, LPP, LRGUK, LRIG1, LRP10, LRP2, LRP4, LRRC1, LRRC69, LRRC75B, LRRIQ3, LRRTM4, LRTM3, LSM6, LUM, LYPD1, LZTFL1, MAEL, MAFB, MAGT1, MANEA, MANSC1, MAOA, MAP3K15, MAP3K20, MAPK10, MARVELD3, MASP1, MATN2, MATR3, MBNL3, MCC, MCCC2, MCM3, MDFI, MDFIC, MDH1B, MED12, MEF2B, MEGF10, MEGF6, MEIKIN, MEIS1, MEPCE, MET, METRN, METTL18, MFGE8, MGAM, MGST1, MIA, MINDY4, MLC1, MLIP, MMAA, MMACHC, MMD2, MMS22L, MN1, MORN1, MOV10, MOXD1, MRAP2, MROH7, MRPL15, MRPL30, MRPL45, MS4A4E, MS4A8, MSL3, MSMO1, MSX2, MT1F, MTMR10, MTMR11, MTNAP1, MTNR1B, MTSS2, MTTP, MXRA8, MYBL2, MYH15, MYLK, MYO18B, MYOM1, MYOT, NAALADL2, NCALD, NCKAP5, NDRG4, NDST3, NDUFB3, NDUFS4, NECTIN3, NEDD1, NEDD4, NEK6, NEK7, NEK8, NES, NFKBIB, NGEF, NHERF1, NHSL1, NHSL2, NIBAN1, NKAIN4, NKD1, NLRX1, NME5, NMNAT2, NOD1, NOG, NOL8, NOP16, NOS1AP, NOTCH2NLC, NOTCH3, NOXRED1, NPHP1, NPHP3, NPHS1, NPIPA7, NPIPB3, NPTX2, NPY, NR2E3, NR3C2, NR4A2, NRIP3, NSUN7, NTNG2, NTRK2, NUDT12, NUDT7, ODAD2, ODAD3, OMA1, OPRK1, ORC1, OSCP1, OSGIN2, OTOG, OXLD1, PABPC5, PACRG, PAMR1, PAQR6, PARD3B, PARP14, PARP4, PARP9, PAX3, PAX5, PAX6, PAX7, PBXIP1, PCBD1, PCDH8, PCDHA13, PCDHB13, PCDHGA7, PCDHGA9, PCDHGC3, PCGF5, PCSK1, PCSK6, PCYT1B, PCYT2, PDGFC, PDGFD, PDIA5, PDLIM3, PDLIM5, PDPN, PDZK1, PDZRN4, PGBD2, PGCKA1, PGM5, PHEX, PHF11, PHGDH, PHLPP2, PHYHIPL, PIGBOS1, PIGC, PIGP, PIH1D2, PIK3C2G, PIRT, PKDCC, PKHD1, PLA2G4A, PLAG1, PLAGL2, PLAUR, PLCB3, PLCD1, PLCE1, PLCH1, PLCZ1, PLD1, PLD5, PLEKHA7, PLEKHG4B, PLEKHH2, PLEKHO2, PLIN3, PLIN5, PLP1, PLPP3, PLSCR4, PNMT, POLD1, POLD3, POLI, POLR3K, PON2, PPP1R13L, PPP1R14C, PPP1R3B, PRCP, PREX1, PRIMA1, PRKD3, PROM1, PROSER3, PRPH2, PRR35, PRR5L, PRRG1, PRSS48, PRSS55, PRTG, PSAT1, PSMG3, PTCH1, PTCH2, PTF1A, PTGFR, PTK2B, PTN, PTPN13, PTPRM, PTPRT, PXDC1, PXDNL, PYM1, PYROXD2, QKI, QNG1, QPRT, QTGAL, RAB13, RAB34, RAB36, RAB9A, RABGGTB, RAD51B, RAMP3, RASA3, RASGRP1, RASSF2, RBPMS2, RCN1, RDH5, RERG, REST, RETREG1, RFC3, RFC5, RFTN2, RFX2, RFX4, RGMA, RGR, RGS20, RHBDF1, RHCG, RHOJ, RHPN1, RIOX2, RIPK2, RLIG1, RMDN2, RMI2, RND1, RNF135, RNF181, RNF217, RNF227, RNF43, RPGR, RPL22L1, RPP14, RPP40, RPS6KA2, RRH, RUBCNL, RUNX2, S100B, SAMD11, SAMD13, SAMD15, SAMD9L, SARDH, SASS6, SATB1, SCN4B, SCN5A, SCUBE2, SDCBP2, SDK2, SDSL, SEC14L6, SEL1L3, SELENOP, SEMA5B, SEMA6A, SENP8, SERPINB1, SERPINE2, SERPINI2, SERTAD3, SERTAD4, SFRP4, SFXN5, SGMS2, SGSH, SH3D19, SHE, SHQ1, SHROOM3, SHROOM4, SIGMAR1, SIPA1L1, SIRPA, SIX5, SKA1, SKIDA1, SLC10A7, SLC12A1, SLC12A4, SLC15A2, SLC15A5, SLC16A14, SLC17A8, SLC1A3, SLC22A1, SLC25A37, SLC25A41, SLC26A11, SLC2A10, SLC2A12, SLC35F1, SLC35G1, SLC4A4, SLC5A9, SLC6A20, SLC9B1, SLCO1C1, SLF2, SLFN12, SLITRK6, SLN, SMAD3, SMAD6, SMAD9, SMCO4, SMIM43, SMO, SMOC1, SMOC2, SND1, SNED1, SNURF, SNX33, SNX7, SOHLH2, SORCS2, SOX2, SOX9, SP110, SPAG6, SPARCL1, SPATA13, SPATA24, SPATA2L, SPATA6, SPHK1, SPICE1, SPRY1, SPRY2, SPTB, SPTLC3, SPTSSB, SQOR, SRBD1, SRGAP3, SSBP2, ST3GAL4, ST8SIA1, STIM2, STK17A, STK3, STK32B, STK33, STOM, STOML2, STON1, STON1-GTF2A1L, STRA6, STXBP3, SUCLG2, SUPT4H1, SVEP1, SVIP, SWI5, SWT1, SYNJ2, SYS1, SYTL4, TAFA1, TANC1, TCEA1, TCEAL5, TCF7L1, TCP11, TEDC2, TENT5A, TENT5C, TET1, TGDS, TGFB2, TGIF1, TGIF2, THAP10, THG1L, THNSL2, THRB, THSD4, TICAM2, TIGD1, TIMELESS, TIMM8A, TIMP4, TJAP1, TJP2, TLE1, TMC1, TMCC3, TMEM106B, TMEM177, TMEM215, TMEM216, TMEM218, TMEM220, TMEM234, TMEM26, TMEM35B, TMEM45A, TMEM71, TMEM98, TMOD1, TMTC4, TNC, TNFRSF11B, TNFRSF19, TNFRSF1A, TNIP1, TNNI3K, TNS1, TNS3, TOB1, TONSL, TOR1AIP1, TOR2A, TP53I13, TPCN1, TPRG1, TPST2, TRABD2B, TRAM2, TRIM21, TRIM34, TRIM47, TRIM65, TRMT9B, TSC22D1, TSKU, TSPAN11, TSPAN33, TSPAN6, TTC23, TTC23L, TTC27, TTC29, TTC31, TTC8, TTLL4, TTLL5, TTYH1, TUBA4A, TULP3, TXNIP, TYMS, TYW3, UHRF1, UNC80, USP45, USP51, UST, VAMP1, VAT1L, VEPH1, VGLL3, VIL1, VMA22, VMAC, WARS2, WDHD1, WDR35, WDR49, WDR5B, WDR64, WDR93, WFDC1, WIPF1, WIPF2, WNT11, WNT3, WNT5A, WNT9B, WWOX, XPNPEP3, XRCC2, XYLT1, YAP1, ZBTB26, ZBTB47, ZCCHC24, ZDHHC1, ZDHHC14, ZFAND6, ZFP36L1, ZFP92, ZIC1, ZIC3, ZIC5, ZMAT1, ZMAT3, ZMAT5, ZNF132, ZNF19, ZNF233, ZNF267, ZNF334, ZNF396, ZNF418, ZNF423, ZNF438, ZNF442, ZNF460, ZNF467, ZNF492, ZNF518B, ZNF563, ZNF564, ZNF576, ZNF584, ZNF596, ZNF619, ZNF621, ZNF622, ZNF630, ZNF684, ZNF70, ZNF704, ZNF799, ZNF808, ZNF823, ZNF846, ZNF90, ZNHIT2, ZNRD2, ZNRF3

Column: mmc1.xlsx-Table_S7-Unnamed_67
Genes (1060): A2ML1, ABCA8, ABCB4, ABCB5, ABCC4, ABCC6, ABCD2, ABHD11, ACACB, ACADL, ACAP1, ACBD4, ACOT11, ACOX2, ACRV1, ACSF2, ACSS1, ACSS3, ACTN1, ADAM19, ADAMTS18, ADAMTSL1, ADCY2, ADGB, ADGRA3, ADGRD2, ADGRF3, ADGRG1, ADGRG2, ADGRV1, ADH6, ADHFE1, ADRA1A, AGA, AGBL1, AGBL2, AGT, AHCYL2, AHR, AIF1L, AKAP12, ALDH1A1, ALDH1A2, ALG1L2, AMOT, ANKDD1A, ANKFN1, ANLN, APCDD1, APCDD1L, APOLD1, AQP4, AQP5, ARAP3, ARF5, ARHGAP11B, ARHGAP31, ARHGAP8, ARHGEF16, ARHGEF26, ARHGEF39, ARID5A, ARSA, ARSL, ASAP1, ASAP3, ASB16, ASF1B, ASPA, ATAD2, ATP10A, ATP1A2, ATP2A1, ATP6V1C2, AURKB, AVPR1B, AXL, AZIN2, AZU1, B3GALT5, B3GAT2, B9D2, BAMBI, BARX2, BBOX1, BBS4, BCAM, BCAN, BCAS4, BCL2, BCL2L12, BCO1, BEND7, BEST3, BHMT2, BICC1, BIRC5, BLACAT1, BLM, BMP6, BMP7, BMPR1B, BRCA1, BRCA2, BRIP1, BRME1, BTBD17, BTBD18, BTN2A2, BTN3A2, BTN3A3, C10orf143, C16orf86, C17orf113, C19orf18, C19orf44, C1QL1, C1QL2, C1QTNF6, C1R, C1RL, C1orf226, C21orf58, C2orf66, C2orf76, C2orf81, C5, C6orf58, C8orf76, CA1, CA12, CA14, CABCOCO1, CACHD1, CAD, CADPS, CALHM2, CARD18, CARF, CASKIN2, CATIP, CAV1, CAV3, CBLN4, CBS, CBX2, CCDC102A, CCDC15, CCDC150, CCDC159, CCDC177, CCDC178, CCDC78, CCDC8, CCDC80, CCNB1, CCNE1, CD82, CD9, CDC25A, CDC42EP1, CDC42EP4, CDC45, CDCA5, CDCA7, CDCA7L, CDH15, CDH4, CDK1, CDK18, CDON, CDT1, CELA2B, CELSR1, CENPE, CENPL, CENPQ, CENPU, CENPW, CEP152, CEP55, CEP76, CFAP300, CFAP47, CFAP54, CFAP73, CFAP95, CHAF1B, CHD1L, CHPT1, CHST10, CHST14, CHST3, CHST6, CHST7, CHST9, CHTF18, CIMIP5, CLCN2, CLDN10, CLIP1, CLSPN, CLU, CLYBL, CNGA3, CNKSR3, CNN2, CNN3, CNTLN, COL16A1, COL21A1, COL27A1, COL2A1, COL4A5, COL4A6, COL5A1, COL9A2, COLGALT2, CPAMD8, CPHXL, CPXM1, CRB1, CRB2, CREB5, CRYAB, CSPG5, CSTPP1, CT55, CTBP2, CTNNA2, CTNNA3, CTSO, CYP39A1, CYP7B1, DAAM2, DAND5, DAPK2, DCDC2B, DDB2, DDR2, DDX11, DDX60, DENND1A, DENND2B, DEPDC1, DEPDC1B, DHODH, DIAPH3, DIO2, DIPK1C, DIPK2A, DIXDC1, DKK3, DLG5, DLGAP5, DMRT3, DMRTA1, DMRTA2, DMWD, DNAAF3, DNAH3, DNASE2, DND1, DOK5, DPP10, DPY19L4, DRC1, DRC10, DRC3, DRC7, DSN1, DTL, DYNC2I2, E2F1, E2F2, E2F7, E2F8, EBLN2, EDA, EEF2KMT, EEPD1, EFEMP2, EFHC2, EFHD1, EFHD2, EFNA1, EFNA4, EFR3B, EFS, ELOVL2, EME1, EMID1, EMILIN3, EMP2, EMX1, EMX2, ENKUR, ENOSF1, EOMES, EPCIP, EPHB3, EPHB4, ERF, ERMARD, ESPL1, ETNPPL, EVA1A, EVC, EVC2, EXO1, EZH2, EZR, F2RL2, F3, FAAP24, FAM111A, FAM111B, FAM184B, FAM186A, FAM194C, FAM53A, FANCA, FANCD2, FANCD2OS, FANCI, FANK1, FAT4, FAXDC2, FBF1, FBLN1, FBLN7, FBP1, FBXL7, FBXO32, FBXW10, FCSK, FDFT1, FES, FEZF2, FGFBP3, FGFR2, FGFR3, FGFRL1, FHDC1, FJX1, FKBP10, FKBP2, FKRP, FLVCR2, FMNL2, FMO3, FMO4, FNDC1, FOLH1, FOXG1, FOXK1, FOXM1, FOXN4, FOXRED2, FSIP2, FUT9, FXYD2, FYB2, FYCO1, FZD2, FZD8, GABRA4, GABRA5, GABRB1, GADD45A, GALNT16, GALNT2, GALP, GAREM1, GAREM2, GARIN1A, GAS1, GAS2L1, GBGT1, GCAT, GCNT4, GDPD2, GFAP, GGACT, GHRL, GINS1, GINS3, GINS4, GJB7, GLDC, GLI3, GLIS3, GLRA1, GLT8D1, GLT8D2, GMPR, GNG12, GOLGA6L2, GORASP1, GP1BA, GPC4, GPM6B, GPR108, GPR143, GPR171, GPR37L1, GPX3, GPX8, GRAMD2A, GRAMD2B, GRIN2C, GRTP1, GSAP, GSDMD, GSTO2, GTF2IRD2B, GTSE1, GUCY2C, GXYLT2, H2AC19, H2BC14, H2BC18, H2BC21, H2BC26, H2BC3, H2BC9, HAPLN4, HAS2, HAUS8, HDAC9, HEG1, HEPACAM, HEPN1, HEXB, HEY1, HFE, HHIPL1, HJURP, HK2, HKDC1, HMBS, HMGA2, HMGCS2, HMMR, HNMT, HOATZ, HRK, HS2ST1, HSPB3, HTD2, HTR2A, HTR2C, HTRA1, HYDIN, ID3, ID4, IDUA, IFT57, IGSF10, IGSF5, IGSF9, IHO1, IL13RA2, IL17RC, IL18BP, IL27, IL33, ILDR2, INCENP, INHBB, INSIG1, INSL5, INTU, IQGAP2, IQGAP3, ITGA2, ITGB4, ITM2C, JAM2, KANK2, KCNE5, KCNG1, KCNJ10, KCNN3, KCTD15, KCTD6, KHNYN, KIAA1671, KIAA1755, KIF11, KIF15, KIF18B, KIF23, KIF24, KIF27, KIF2C, KIF6, KLHDC8A, KLHL25, KNTC1, KRCC1, KREMEN1, LAMA1, LAMA5, LCA5L, LDLR, LDLRAD3, LEF1, LEMD1, LFNG, LGI1, LHX2, LIMD1, LLGL1, LLGL2, LMOD1, LOC102724594, LOXL1, LOXL3, LPAR1, LRIG1, LRIG3, LRP10, LRP4, LRP5, LRRC19, LRRC20, LRRC37A, LRRC37A2, LRRC3B, LRRC43, LRRC75B, LRRK2, LTBP1, LTBP3, LTBP4, LYN, LYNX1, LYZ, MAEL, MAMDC2, MAMLD1, MAMSTR, MAP7D3, MARVELD1, MARVELD2, MASP1, MAST4, MCM10, MCM2, MCM3, MCUB, MDK, MED12L, MEF2B, MEI1, MELK, MEP1B, MERTK, MFAP4, MFGE8, MINDY4, MKI67, MLC1, MLIP, MMD2, MMP28, MMS22L, MND1, MOCOS, MORN1, MORN3, MORN5, MOV10, MPPED2, MRC2, MRGPRX3, MROH7, MROH9, MSI1, MSTN, MT2A, MT3, MTAP, MTFR2, MTMR11, MUC1, MUSK, MXRA8, MYBL2, MYBPC1, MYC, MYCBPAP, MYH14, MYH15, MYO10, MYO15B, MYO1E, MYO1H, MYO3A, MYO5C, MYOCD, MYORG, NAALADL2, NACC2, NADK2, NBPF10, NBPF11, NBPF14, NBPF19, NBPF26, NBPF9, NCAN, NCAPD2, NCAPG, NCAPH, NDC80, NDE1, NEBL, NEIL3, NEK2, NEK5, NEK6, NELL1, NEMP1, NEMP2, NEUROD4, NEUROG2, NFATC4, NFIA, NFIC, NFIX, NFKB2, NHERF1, NHS, NHSL1, NIBAN1, NLGN4X, NLRC5, NLRX1, NOG, NOMO2, NOS1AP, NOTCH1, NOTCH2, NOTCH2NLA, NOTCH2NLC, NOTCH3, NOX4, NPAS4, NPFFR1, NPIPA7, NPIPA8, NPIPB13, NPNT, NR2E1, NTNG2, NUF2, NUP188, NUP210, NUTM2G, OAF, ODAD2, OGN, OIP5, OLFML2A, OPHN1, OR13C3, OR2A12, ORAI1, ORAI3, ORC1, OTOG, OTX1, OVOL2, P2RY14, PABPC1L, PAFAH2, PALLD, PAMR1, PAPPA, PAQR4, PAQR8, PARP14, PARP9, PBK, PBLD, PBXIP1, PCGF5, PCSK4, PCSK6, PDE6A, PDK1, PDLIM1, PGCKA1, PHACTR1, PHACTR3, PHF11, PHF19, PHF21B, PHLDA1, PHLPP1, PIF1, PIGO, PITPNM2, PKMYT1, PKN3, PKP2, PLAC1, PLAGL1, PLAUR, PLB1, PLCB3, PLCD1, PLCD3, PLCG1, PLD2, PLEKHA4, PLEKHA5, PLEKHA7, PLET1, PLIN5, PLP2, PLSCR4, PM20D1, PMP22, POC1A, POFUT4, POLN, POLQ, POLR2J2, POMZP3, PPM1M, PPP1R13L, PPP1R3G, PPP4R4, PRAG1, PRC1, PRDM16, PREX1, PREX2, PRIM2, PRIMA1, PRKD1, PROSER3, PROX1, PRR5, PRR5L, PSAPL1, PSAT1, PSG8, PTAR1, PTGER2, PTH2R, PTK6, PTPMT1, PTPN3, PTPN7, PTPRZ1, PYCR3, QRFPR, RAB11FIP2, RAB24, RAB7B, RAD51, RAD51AP1, RAD51B, RAD54B, RALGAPA2, RAMP3, RANBP3L, RARG, RARRES2, RASA3, RASA4B, RASEF, RASGRP1, RASL10A, RAVER1, RBPMS2, RCCD1, RDM1, RECQL4, RECQL5, RELT, RFC4, RFX2, RFX4, RGS16, RGS20, RGS22, RHCG, RHD, RHEX, RHOJ, RHPN1, RIBC2, RILPL2, RIPOR3, RNASEH2A, RNF182, RNF212, RNF212B, ROBO3, RPA1, RPGR, RPP25L, RPS6KA4, RRM2, RSPO2, RSPO3, RTKN, RUMY1, RUMY2, RUMY3, RUMY4, RWDD2B, SACK1D, SALL1, SALL3, SAMD4A, SATL1, SAXO1, SCARA3, SCARB1, SCD, SCGB3A2, SCIMP, SCML1, SCNN1B, SDSL, SEC16B, SEL1L3, SELENOP, SEMA4B, SEPTIN9, SERINC5, SERPINA3, SERPINB1, SETD9, SEZ6L, SFRP2, SFXN5, SGK2, SHCBP1, SHROOM2, SHROOM3, SIPA1L1, SIRPA, SIX5, SKA3, SLC12A1, SLC13A5, SLC15A5, SLC1A2, SLC1A3, SLC24A5, SLC25A30, SLC25A48, SLC26A11, SLC26A6, SLC2A10, SLC2A12, SLC2A4RG, SLC35D2, SLC35F1, SLC37A4, SLC38A10, SLC38A3, SLC47A1, SLC6A18, SLC9A4, SLCO1C1, SLFN11, SLFN12, SLFN13, SLIT2, SMAD6, SMC1B, SMC4, SNCAIP, SNRPG, SNX21, SNX31, SNX33, SORCS2, SOX2, SOX6, SOX9, SP110, SP8, SPA17, SPAG5, SPATA13, SPATA21, SPC24, SPDYE1, SPDYE2, SPDYE2B, SPDYE6, SPINK1, SPINK8, SPIRE1, ST3GAL1, ST3GAL4, ST6GALNAC4, STAC2, STAP2, STC2, STIM2, STN1, STOM, STON2, STOX1, STPG4, STXBP6, SUCLG2, SULF1, SUV39H1, SWSAP1, SYCE2, SYCP2, SYCP3, SYNE2, SYNPO2L, TACC3, TACR1, TBC1D3D, TCF4, TCF7L1, TCP11, TEAD2, TEAD3, TECPR2, TEKT1, TEN1, TENM4, TEX26, TFAP2C, TFAP2D, TGIF1, TGIF2, THBS1, THBS2, THBS3, THOC6, THSD1, TICRR, TIMELESS, TK1, TLE4, TLL2, TLR3, TMCO4, TMEM109, TMEM132B, TMEM132C, TMEM132D, TMEM154, TMEM158, TMEM185B, TMEM221, TMEM47, TMEM63A, TMEM91, TMPRSS11A, TMPRSS11D, TMPRSS5, TMTC1, TMTC4, TNC, TNFRSF11B, TNFRSF19, TNFRSF1A, TNFRSF6B, TNFSF13B, TNFSF14, TNS1, TOB1, TOE1, TONSL, TOP2A, TP53I13, TPCN1, TPTE, TRAIP, TRAM2, TRIL, TRIM2, TRIM45, TRIM47, TRIM9, TRIP13, TRIP6, TROAP, TRPC6, TSHR, TSHZ3, TSKU, TSNAXIP1, TSPAN10, TSPAN33, TSPAN7, TTC12, TTF2, TTPA, TTYH1, TTYH2, TUBB8, TUBD1, TYR, UHRF1, USH1C, USP18, VASN, VCAN, VEGFA, VIL1, VSX1, VWA3B, WDHD1, WDR62, WDR64, WDR90, WDR93, WEE1, WFIKKN2, WHRN, WIF1, WIPF1, WNT7B, WNT8B, WSCD1, XRCC2, XRCC3, YAP1, ZBTB20, ZBTB47, ZC2HC1B, ZC3H11A, ZC3H11B, ZDHHC1, ZFHX4, ZHX1, ZHX2, ZHX3, ZIC2, ZIC5, ZNF19, ZNF20, ZNF214, ZNF367, ZNF396, ZNF492, ZNF497, ZNF503, ZNF732, ZNF98, ZNRF3, ZWINT

Column: mmc1.xlsx-Table_S7-Unnamed_68
Genes (1204): AADAT, ABCA12, ABCA8, ABCG8, ABHD3, ABTB2, ACACB, ACADL, ACBD7, ACP4, ACRV1, ACSBG2, ACSF2, ACSS1, ACSS3, ACTL6A, ACTMAP, ACYP1, ADAMTS12, ADAMTS2, ADAMTS4, ADAMTS6, ADAMTSL1, ADGRD2, ADGRG3, ADGRG6, ADGRV1, ADH6, ADRA1D, AEN, AFG2A, AGBL4, AGPAT2, AGTR1, AIM2, AJUBA, AKNAD1, AKR7A3, ALDH6A1, ANLN, ANOS1, ANP32E, AOX1, AP1M2, APLF, APOLD1, AR, ARHGAP10, ARHGAP11A, ARHGAP11B, ARHGAP19, ARHGAP45, ARHGEF26, ARHGEF28, ARHGEF39, ART4, ASAP3, ASB16, ASB18, ASCL1, ASF1B, ASPM, ASPN, ATAD2, ATAD5, ATP10B, ATP2C2, AURKA, AURKB, B3GALT9, BAALC, BAG3, BAG5, BARD1, BCL2L12, BICC1, BIRC5, BLID, BLM, BMP7, BMPR1B, BOC, BORA, BRCA1, BRCA2, BRD8, BRIP1, BRMS1, BRPF1, BST1, BTG3, BTN3A3, BUB1, BUB1B, BUB3, C10orf143, C12orf42, C16orf89, C18orf54, C19orf44, C1QL3, C1R, C1orf54, C21orf58, C2orf15, C4orf51, C5, C5orf34, C8orf48, CA12, CA14, CACNG5, CALHM6, CALML4, CAP2, CAPZA3, CARD18, CASP7, CASP8AP2, CAV1, CAV3, CBFB, CBR3, CC2D2B, CCDC102B, CCDC121, CCDC134, CCDC14, CCDC148, CCDC15, CCDC150, CCDC152, CCDC169, CCDC18, CCDC200, CCDC34, CCDC61, CCDC74B, CCDC77, CCDC80, CCDC89, CCNA2, CCNB1, CCNB2, CCNE2, CCNF, CD109, CD160, CD9, CD99, CDC14A, CDC20, CDC25A, CDC25C, CDC45, CDC6, CDC7, CDCA2, CDCA3, CDCA4, CDCA5, CDCA7, CDCA8, CDH20, CDH4, CDK1, CDK2, CDK5RAP2, CDK6, CDKN2C, CDKN3, CDT1, CENPA, CENPC, CENPE, CENPF, CENPH, CENPI, CENPK, CENPL, CENPM, CENPN, CENPO, CENPP, CENPQ, CENPU, CENPW, CEP128, CEP135, CEP152, CEP192, CEP295, CEP44, CEP55, CEP57L1, CEP70, CEP72, CEP78, CEP83, CEP85, CEP89, CES3, CFAP126, CFAP300, CGAS, CHAC2, CHAF1A, CHAF1B, CHEK1, CHEK2, CHRDL1, CHTF18, CIDEB, CIMIP2B, CIP2A, CIT, CITED1, CKAP2, CKAP2L, CKAP5, CKS1B, CKS2, CLBA1, CLDN10, CLEC2D, CLN6, CLSPN, CMC2, CNGA4, CNTLN, CNTRL, CNTROB, COBL, COL14A1, COL19A1, COL22A1, COL23A1, COL28A1, COL2A1, COL5A2, COLEC12, COQ2, CORT, COX6B2, CPA3, CPAP, CPB1, CPS1, CRB1, CRISPLD1, CRX, CSE1L, CTDSPL2, CTNNA3, CTXND1, CXCL3, CXCR4, CYB5R5, CYBRD1, CYP1B1, CYP26A1, CYP26B1, CYP26C1, CYP39A1, DACH1, DAND5, DAPK2, DARS2, DAZL, DBF4, DBF4B, DCLK2, DCLRE1C, DCN, DCP2, DDB2, DDIAS, DDIT3, DDX11, DDX39A, DDX60, DEK, DENND2C, DEPDC1, DEPDC1B, DEPDC4, DEPDC7, DERA, DERL3, DHFR, DIAPH3, DKKL1, DLGAP5, DMC1, DNA2, DNAAF3, DNAJB4, DNAJB7, DNAJC30, DNAJC9, DOCK5, DOK1, DPY19L4, DRC10, DRC12, DSCC1, DSN1, DTL, DTX3L, DTYMK, DYNC2I2, DYRK4, DZIP1L, E2F1, E2F2, E2F7, E2F8, ECM2, ECT2, EDA2R, EDNRB, EFEMP1, EFS, EGFR, ELF4, ELMO1, ELN, EMC9, EME1, EMILIN3, EMP1, EMP2, EN2, ENO3, ENPP1, ENPP2, ERBB2, ERCC6L, ERFE, ERI2, ESCO2, ESPL1, ESR2, EVC, EVC2, EXO1, EXOSC8, EXOSC9, EZH2, FABP6, FAH, FAM111A, FAM111B, FAM151A, FAM194C, FAM86B1, FANCA, FANCB, FANCC, FANCD2, FANCD2OS, FANCE, FANCI, FANCL, FANCM, FAS, FBLN7, FBXL14, FBXL7, FBXO43, FBXO48, FBXO5, FBXW10B, FEN1, FER1L6, FES, FGF2, FGFR1, FGFR2, FHIP1A, FHL5, FIGNL1, FIRRM, FLG2, FMO3, FMO4, FNDC7, FOLH1, FOXM1, FOXN4, FREM1, FREM2, FST, FUZ, FZD10, FZD7, FZR1, G2E3, GABRG3, GABRQ, GALK1, GALNT16, GALNT6, GAS2L3, GAS7, GASK1A, GCDH, GCKR, GCNT4, GDF10, GEN1, GINS1, GINS2, GINS4, GLB1L2, GLDC, GLI1, GLI2, GLI3, GLIS3, GLO1, GLP1R, GLYATL1, GLYATL2, GMNN, GMPS, GNGT1, GNRH1, GOLGA8H, GOLGA8O, GPC4, GPR156, GPR87, GPSM2, GPX8, GREB1L, GRTP1, GRXCR2, GSN, GTSE1, GUCY2C, GULP1, GXYLT2, H1-1, H1-2, H1-3, H1-4, H1-5, H2AC11, H2AC12, H2AC13, H2AC15, H2AC20, H2AC21, H2AC4, H2AC7, H2AJ, H2AX, H2AZ2, H2BC12, H2BC14, H2BC18, H2BC26, H2BC3, H2BC9, H3C1, H3C10, H3C13, H3C2, H3C3, H3C4, H3C6, H3C7, H3C8, H4C1, H4C13, H4C2, H4C3, H4C5, H4C9, HAAO, HAT1, HAUS4, HAUS6, HAUS8, HECTD2, HELLS, HES2, HES5, HEY2, HFE, HHAT, HHIP, HIRIP3, HJURP, HMGA2, HMGB2, HMGN2, HMGXB4, HMMR, HNRNPUL1, HORMAD2, HP1BP3, HROB, HS3ST4, HSD17B11, HSDL2, HSPA4L, HTR3E, HYLS1, ID1, IFI44, IFI44L, IFIH1, IFIT1B, IFT122, IFT25, IFT80, IGFBP6, IGFLR1, IKBIP, IL17RB, IL17RE, IL18BP, IL1A, IL33, ILDR2, INAVA, INCENP, INPPL1, INTU, IQCC, IQCH, IQGAP3, IRAK3, IRF1, IRX2, IRX4, IRX5, ISLR, ITGB3BP, ITGB8, ITPKA, ITPRIPL1, JAM2, KANK4, KBTBD3, KCNAB3, KCNE5, KCNJ10, KCNJ2, KCNJ4, KCNK10, KCNMB3, KHNYN, KIAA0586, KIF11, KIF14, KIF15, KIF18A, KIF18B, KIF20A, KIF20B, KIF22, KIF23, KIF24, KIF2C, KIF4A, KIF7, KIRREL2, KLRB1, KMT5A, KNL1, KNSTRN, KNTC1, KPNA2, LAMA2, LAMA3, LARP7, LBR, LCAT, LFNG, LGR4, LGR6, LHCGR, LIG1, LIMD1, LIN54, LIN9, LIPG, LIPI, LMNB1, LMNB2, LMO3, LMOD1, LRP2, LRP4, LRR1, LTBP1, LYPD6, MAD2L1, MAGI3, MAGOHB, MANEA, MAP3K15, MAP3K20, MAP7D3, MARVELD3, MASP1, MASTL, MBNL3, MBOAT1, MCM10, MCM2, MCM3, MCM4, MCM5, MCM6, MCM8, MCM9, MCMDC2, MCUB, MDFIC, MDH1B, MED7, MEF2B, MEGF10, MEGF6, MEIS1, MELK, METTL4, MGME1, MGST1, MIS18BP1, MKI67, MLC1, MLIP, MLPH, MMACHC, MMRN1, MMS22L, MN1, MND1, MNS1, MORC4, MORN5, MOV10, MOXD1, MPHOSPH9, MRE11, MROH9, MS4A13, MS4A8, MSTN, MSX2, MTBP, MTFP1, MTFR2, MTMR10, MX2, MXD3, MXRA8, MYBL1, MYBL2, MYH11, MYH15, MYH3, MYL3, MYO3A, MZT1, NAALADL1, NAALADL2, NAPEPLD, NASP, NBPF10, NBPF14, NBPF19, NCAPD2, NCAPD3, NCAPG, NCAPG2, NCAPH, NCKAP5, NDC1, NDC80, NDE1, NDST3, NEB, NEDD1, NEDD4, NEIL3, NEK2, NEMP1, NEMP2, NES, NEURL1B, NEUROD4, NFIA, NHSL1, NIBAN1, NLRP14, NLRX1, NMU, NOSTRIN, NOTCH2, NOTCH2NLC, NOX4, NPHS1, NPIPA7, NPY2R, NR2E3, NR3C2, NSD2, NSUN7, NT5DC4, NTNG2, NUDT1, NUDT6, NUDT8, NUF2, NUP107, NUP35, NUP37, NUP43, NUP62CL, NUSAP1, OAS3, ODAD2, ODAD3, ODF2, OGN, OIP5, OMD, OR10Z1, OR51E2, OR51I2, ORC1, ORC6, OTOG, OVOL2, OXTR, PABIR2, PABPC1L, PABPC4L, PAF1, PALLD, PALS1, PARP14, PARP2, PARP4, PARPBP, PAX3, PBK, PBOV1, PCDH8, PCDHB12, PCDHB5, PCDHGA9, PCLAF, PCNA, PCSK1, PCSK5, PDCL2, PDE1A, PDE6A, PDGFD, PDLIM3, PDLIM5, PDP2, PDPN, PDZRN4, PGCKA1, PHF19, PHF7, PIEZO2, PIF1, PIK3C2G, PIMREG, PIRT, PKDCC, PKHD1, PKMYT1, PKN3, PLA2G4A, PLAUR, PLBD1, PLCE1, PLCH1, PLCZ1, PLEKHA7, PLEKHH2, PLIN5, PLK1, PLK4, PLP1, PLSCR4, PMFBP1, PNPLA1, PNRC2, POC1A, POGLUT3, POLA1, POLA2, POLD1, POLD3, POLE, POLE2, POLH, POLM, POLQ, POMC, POTEI, POU3F2, POU4F1, PPP1R3A, PRADC1, PRC1, PRCP, PRDM13, PRDM5, PRIM1, PRIM2, PRIMA1, PRKD1, PRKD3, PRL, PRODH, PROSER3, PRPS2, PRR11, PRR5L, PRSS35, PRSS48, PRTFDC1, PRTG, PSAT1, PSG4, PSRC1, PTAR1, PTCH1, PTER, PTF1A, PTGES, PTGES3, PTGFR, PTN, PTPN13, PTPN7, PTPRT, PTTG1, PTX3, PXDC1, PYCR3, QPRT, QTMAN, RAB39A, RAB8A, RACGAP1, RAD18, RAD21, RAD51, RAD51AP1, RAD51B, RAD54B, RAD54L, RAMP3, RANGAP1, RASGRP1, RASSF10, RASSF2, RASSF9, RBBP8, RBL1, RBM15, RBM34, RBMX, RDM1, RECQL4, REEP4, REXO5, RFC2, RFC3, RFC4, RFC5, RFTN2, RFWD3, RFX2, RFX4, RGS20, RGS22, RGS3, RHBDL3, RHOJ, RIBC2, RIPK2, RMDN2, RMI2, RNASE4, RNASEH2A, RNASEH2B, RNF43, RPA1, RPA2, RRM1, RRM2, RTKN2, RTTN, RUFY4, RUMY1, RUMY2, RUMY3, RUMY4, RUVBL2, S100PBP, SACK1D, SAE1, SAMD9L, SAPCD2, SASS6, SAXO1, SBSPON, SCARA3, SCLT1, SCML1, SCML2, SCN10A, SCN5A, SCNN1B, SCUBE2, SDK2, SDSL, SEMA5B, SEPHS1, SEPSECS, SEPTIN10, SEPTIN14, SERPINA1, SERPINI2, SERTAD4, SETD1A, SFR1, SFRP2, SFXN2, SGMS2, SGO1, SGO2, SGSH, SH3TC2, SHCBP1, SHCBP1L, SHMT1, SHROOM3, SHROOM4, SIPA1L1, SIRPA, SKA1, SKA2, SKA3, SKIDA1, SLC12A1, SLC12A4, SLC15A5, SLC16A4, SLC18A1, SLC1A3, SLC24A5, SLC25A35, SLC26A6, SLC2A12, SLC31A2, SLC35F1, SLC35G1, SLC43A3, SLC45A3, SLC47A1, SLC4A4, SLC6A20, SLC7A2, SLC7A3, SLC9C1, SLFNL1, SLITRK6, SLN, SMAD3, SMAD9, SMC2, SMC4, SMCO4, SMIM10, SMIM11, SMIM30, SMO, SMOC1, SNX7, SOX13, SOX2, SOX3, SP1, SP110, SPA17, SPAG5, SPATA33, SPATA6, SPC24, SPC25, SPDL1, SPICE1, SPINK5, SPRY1, SPRY2, SPSB4, SRL, SRSF2, ST3GAL3, ST8SIA1, ST8SIA5, STAP1, STIL, STIM2, STK17B, STK26, STK3, STK33, STMND1, STON1, STRIP2, STX19, STXBP3, SUCLG2, SUV39H2, SVEP1, SYDE1, SYNE2, SYNJ2, TACC3, TACR1, TAF5, TANC1, TAS2R30, TBC1D31, TBX15, TBX6, TCEA3, TCEANC2, TCF7L1, TDP1, TEAD1, TEAD2, TEDC1, TEDC2, TENT5A, TEX15, TEX55, TGFB2, TGIF2, THAP9, THSD4, TICAM1, TICRR, TIGD1, TIMELESS, TIMM21, TIMM29, TIMP4, TJP2, TK1, TLCD1, TMCC3, TMED5, TMEM116, TMEM221, TMEM79, TMPO, TMPRSS15, TMT1A, TNC, TNFAIP8, TNFRSF11B, TNFRSF13C, TNFRSF19, TOE1, TONSL, TOP2A, TOP3A, TOPBP1, TOPORS, TP53I13, TPH1, TPX2, TRABD2B, TRAIP, TREH, TRIM56, TRIM59, TRIP13, TRMO, TROAP, TRPV3, TRPV4, TSPAN19, TSSK6, TTC23, TTC28, TTF2, TTK, TTPA, TUBA3D, TUBA4A, TUBB6, TUBB8, TUBGCP3, TUBGCP5, TULP3, TXNL4B, TYMS, TYR, UBE2C, UBE2T, UBL7, UBXN11, UCP3, UHRF1, USH1C, USP1, USP13, USP2, USP6, VAT1L, VEPH1, VGLL3, VRK1, WDHD1, WDPCP, WDR49, WDR62, WDR64, WDR76, WDR90, WEE1, WEE2, WFDC3, WIPF1, WNT11, WNT3, WNT5A, WNT5B, WNT9B, WWOX, XRCC2, XRCC3, XRCC4, XYLB, YAP1, YBX3, YEATS4, ZBTB2, ZBTB20, ZEB2, ZFAND6, ZGRF1, ZMYM1, ZNF100, ZNF107, ZNF114, ZNF20, ZNF257, ZNF367, ZNF418, ZNF43, ZNF438, ZNF442, ZNF45, ZNF486, ZNF492, ZNF500, ZNF519, ZNF530, ZNF536, ZNF563, ZNF625, ZNF66, ZNF680, ZNF682, ZNF695, ZNF724, ZNF726, ZNF730, ZNF732, ZNF738, ZNF747, ZNF750, ZNF77, ZNF83, ZNF830, ZNF85, ZNF850, ZNF878, ZNF879, ZNF888, ZNF90, ZNF93, ZRANB3, ZWILCH, ZWINT
